Paper: PMC9016685
Gene lists read by software from the paper's tables and supplementary files (Rummagene). Names were converted to human gene symbols, whatever the organism studied; row order is not kept.

Column: 41598_2022_Article_9858.nxml--Pitch_1
Caption: strings of pitches. The given relationship between characters and pitches is given in Table **5**  The relationship between characters and pitchesC7D7E7F7G7A7B7
Genes (5): ARHGEF15, C5, F5, GPANK1, MAB21L3

Column: 41598_2022_Article_9858.nxml--Pitch_2
Caption: strings of pitches. The given relationship between characters and pitches is given in Table **5**  The relationship between characters and pitchesC7D7E7F7G7A7B7
Genes (5): ACKR2, ATP5PF, C6, CLIC1, TWF1
